Paper: PMC6167382 (part 3 of 3)
Gene lists read by software from the paper's tables and supplementary files (Rummagene). Names were converted to human gene symbols, whatever the organism studied; row order is not kept.

Column: 41467_2018_6258_MOESM4_ESM.xlsx-ALL_Developmental-sharedUP_peak-Gene_Name
Caption: highlighted striking similarities in chromatin plasticity between development and cancer, which support progressive GSC growth8,**1**  Supplementary Data 1
Genes (2130): ARHGEF28 ROBO2 NYX BICC1 E2F3 FIGNL2 PDE7B DCX OR9Q1 CLSTN2 PLEKHA7 NLGN1 SEMA3A COG2 DSC3 MACIR THSD4 MRPS10 CNIH3 GABRG2 IRX6 SLN CPNE8 CCDC63 ABLIM2 PSD3 DNAJB12 PNMA2 LHX8 RARS1 CEP295 POLR3B OTUB1 FGF13 CLDN23 SNTB2 PITPNA POU3F4 PAPOLA NRP1 LRRFIP1 RFTN1 CTNND2 CGGBP1 GRM5 ACVR1 CLEC19A UNC5A FOXN2 LHX2 P4HTM OLFM3 RAB32 PJA1 QRFP ATXN1 SLC16A7 TEX26 RIPOR2 SALL3 FOXN4 BMPR1B GPR135 C11orf87 NBEA ZNF683 TNFAIP2 MEI4 TMEM196 SERAC1 PRDM1 UBR5 PRICKLE1 RUMY2 AUH RASGEF1C TGFBR3 BID WDR27 RND3 SETMAR PSMA1 TEKT3 TMEM161B CORO1C ITGA9 TMEM200C COMMD9 GYG1 TSPAN33 ZNF385D SHOX TTC29 PIGR SMAD3 C1D TEX29 TNIK VEPH1 PPA2 TNMD PGLYRP1 TBC1D14 TLL2 NTMT2 SLC24A3 BCL6 AKAIN1 FBXL17 UBASH3B SDK1 S1PR3 GSX2 AVPR1A CHST2 GPM6A SLC1A2 SLC15A1 ABCA1 NCAN ABCA4 GUCY1A2 ATP23 DMRT2 STX2 ADAMTSL1 XIRP2 ARL14EP CUX1 FAM219A FGFR2 MAP10 COL4A1 MEF2C BMPR2 MTPN PLEKHF2 ZNF385A APLNR NHLRC1 GPRASP3 TTC1 BCAR3 LDLRAD3 OCA2 ARHGAP12 LYRM9 SACK1B CPEB4 MALSU1 HILPDA PCDH17 CACNG5 ELFN2 DCLK1 MCTP2 FGF20 AFAP1L1 ABLIM1 HEBP2 KCNAB1 ACKR3 CYP26B1 TNNT2 GABRA4 SAAL1 FREM1 ZPBP SWAP70 ASTN1 SLC25A1 ZNF521 ALKAL2 TXNDC11 LIG4 SPANXN4 F2RL1 ZNF423 BUD13 DCDC1 SCRN1 DACH1 MYCBP2 EDN2 GRIA1 CXorf51B CACNA1E MAP3K7 WDR25 ATXN7 NTPCR TFAP2B CAPRIN1 YARS2 VTCN1 ABAT EPHB1 CACHD1 KIAA1958 MATN2 PCSK5 LOX TNFRSF11A PCCA TRERF1 SLC35F1 CTXN3 CWC27 WDR4 OPRD1 GRM3 KIF6 CYRIA COL1A2 SNX24 PDCD6IP PAH ABCC9 HKDC1 NSG2 NDP TMEM181 TMLHE SLC9A4 DHFR2 GPR137B KCNC1 PRDM5 VGLL2 KLC2 EYA1 KIF5C SYCP3 CACNG1 FNDC8 ADAMTS17 CFAP46 CD28 RBFOX2 POU3F2 GIN1 HUWE1 ARSG SCRT1 TCP11 JADE2 FRMPD4 REEP3 NOL11 GFRA3 GTF2B PHLDA1 SHB FGFBP3 ASPH PPP1R1C HMHB1 MAP7 HS6ST1 TRHR MASP1 TPP2 FZD1 PCDH18 CA8 APBA1 TMEM164 CERS3 RASGRF2 RAP2B GCOM1 TRANK1 DNAH7 APLN PSAT1 PPP1R36 HLF TAB2 TRPC7 RPS27L LMO1 PACSIN1 TTC28 TYRP1 ADRB2 ESR1 ADAMTS6 SNRPN IPO8 TACC1 CCDC33 CCDC59 TMEM170B PUM2 GOLGA8B DISP1 DIPK2A ARL6IP6 AGFG2 SPRING1 XRCC4 SYBU NRARP DTWD1 SOX5 CNTFR THBS4 CTR9 FAT1 RBM19 XRN1 H1-1 BICD1 AMIGO2 MED13L TP63 DNAI7 KDM1B AGK ADAM12 RPRD1A H2BC14 ACTC1 PLXNA2 XYLT1 PRDM11 CDK6 PRPS1 MTERF1 SMAD9 CDKAL1 VSX2 STPG1 ZAR1 SYNPO NMD3 DENND4A AKAP7 NOTCH2 ADRA2A WNT5A SOX3 CREB5 NNAT CCDC196 DNAJB13 FAM76B VCAM1 SLC43A2 KIF21A PPP2R2C FYN CIB4 RALGAPA2 KIAA1217 KCNMB1 PUM3 TSC22D1 CALD1 ZIC3 AIG1 MFF ENTREP1 CD55 FOXN3 ICOS VWA5B1 THBS1 CBLN2 LGSN CALCRL SASH1 BCO1 EFNA5 MYH10 ABCC3 ATP13A5 RPA3 AKAP13 ZMAT1 PASD1 CYB561D2 TRABD2B ITGB1BP1 ASB1 GREM2 CCDC163 THSD7B ABTB3 CES5A PEX14 HGF SIX3 CD6 PDE9A FARP1 EXTL1 VCX ZC3H15 AK4 THY1 GOLIM4 PARD3 CNTNAP2 LHCGR DIPK2B TMX3 ARHGEF6 TSPAN12 GABRG1 SCARA5 PRDX6 CHD1L EFHD2 WWC3 ARX C8B CATSPERB RGS8 NMNAT3 RIN3 CHAC2 KAZN ACTL8 ZC3H11D NEUROG2 HYDIN TMC3 LUZP2 UCHL1 EVC2 ENDOU SPMIP2 NEB MAGI1 LRRTM2 ADCY8 CAAP1 C1GALT1 NAV1 SOCS1 DMRTB1 RFLNA DAB1 AFF2 GHRH TMEM131L SMIM14 PLPPR4 GRB14 ULK4 CNTN1 NR1H4 NEDD9 HOPX USP6NL NLGN4X ZCCHC7 WWOX SESN3 PREP IL20RB IL15 DLG2 DMAC1 PTHLH RAVER2 SORCS2 SLC22A2 KCNA6 A2ML1 GLI2 PGM1 GYPA CLINT1 MEIKIN MAF EML4 STAC ITGB5 PLEKHG7 SOX9 CHST15 SQOR LIFR ADRB1 HELB SPACA7 ZBTB33 SIAH3 TIFAB GALNT18 COL2A1 NRXN3 NFIB TSC22D2 NCS1 NDST4 FAM241B TMEM191C MRRF FEZF1 SSBP3 BCL11B TTI1 ARHGAP10 ABCB11 RNF103 ARFGEF1 TAFA2 MYCL INSC SMAD6 LIPG CCDC178 ADGRG6 OMA1 GPATCH2 TVP23A TOGARAM2 CELSR1 RAD51B FAM177B PTPN4 SPATA18 CWC22 AQP4 TENM2 RSU1 LDHB MFGE8 PLCB1 CCDC70 RAB3GAP2 RYR1 GSC MPPED2 ELP4 DLK1 NOL10 IGFL1 PRKD1 MMADHC FAM163B NPNT LRRC17 PDZRN4 ANO5 NTN1 PRKCE PAK4 CD36 DAB2IP UACA MARK1 TTN CST9 EGF CSPP1 ALG10B NAV3 GSX1 LRPPRC SAMD12 NOG SLC16A2 ACTR2 SLC34A2 LRRC3B CCDC90B CFAP36 SLC26A3 TMPRSS11E OTOS SSPN UROC1 STEAP2 HDGFL1 CER1 FER1L5 RHCG DERL1 FBXW7 ZDHHC19 ANKRD6 TRIB2 KCNE4 TC2N MAGEC2 NCOR2 CAMTA1 FAAP20 NEUROD2 PTPRZ1 RYBP CFAP90 NR2E1 FRRS1L GAL3ST3 TAFA1 FRRS1 RTL4 TRMT61B HIF3A IGFN1 NOX4 KITLG SLC26A7 GAREM2 MLN LTBP2 MKNK1 OPN1MW DLL3 ACMSD ANKS4B ASAP2 AP1S3 CEP78 KIAA1549L MAT2B STK39 CFAP221 CIROZ VWDE SMIM20 PDLIM5 TLE1 PLXNA4 PDGFRB DCAF4L2 SLC26A5 PSD2 EEF2KMT HPCAL1 POU4F1 EPHA4 GEM RASSF5 C8A MEIS2 CHLSN TMEM178B CDKL4 NDUFB4 SATB2 DMD SYNE2 UTP25 ATP2C2 CSNK1G3 RGMA PGA3 SOHLH2 SGPL1 ADAM30 NPPA RAB38 GNPDA2 DUSP6 CORO6 SP4 SLC2A5 CBLB ARAP3 APH1B POU2AF1 ANKFN1 TFDP2 SSBP2 BCL2L14 SMAD4 ANGPTL1 KIF14 CAMK4 SST SLC22A3 TOMM7 LDLR SCIN ANXA2 PGBDF CFAP20DC TSN CCDC112 LUZP4 TRAPPC2 RTN4 DEPDC1B IGF1 BARHL2 GBA3 SLC35D4 MAP6 FAM13A ICA1 NREP GNG4 PLA2G4A ARRDC4 SIX2 ZNF385B BEND5 PHKB PLAAT1 SLC16A9 STMN4 MANSC1 TPH2 ST6GAL2 NEGR1 EMX2 KLHL14 SND1 ACCSL ACTR3B TMTC1 LMNB1 CPSF2 RPS29 PCSK1 PRKAG2 NYAP1 PAPPA ANOS1 ADGRA3 ASS1 CAVIN4 LRMDA RAB3GAP1 YTHDC2 GLTP ARHGAP8 MAN1A1 DCLK2 KCNH8 CNTN4 KCNA3 EIF4E3 SIPA1L2 INSIG2 CPED1 SOX14 C3orf70 AMPD2 DGKI ANKRD50 MSRA STXBP4 HS6ST2 ABRACL SCNN1B FBXL7 POU2AF2 GRIN2B LRRN2 KDM4C TMEM252 EHBP1 MAOB ST6GALNAC3 CDK14 ADHFE1 ADAR CHD9 MRTO4 RARB PLCL2 KLHL29 EML1 LYPD1 ZC3H18 FZD7 TRH CHODL HSPB1 STON2 SP8 SAMD5 GYPC NIN FOXC1 SRGAP3 PTBP3 ARHGAP18 ALPK1 IQGAP2 EPM2A DEPDC1 SAMD3 JARID2 GPR52 GFPT1 FRS2 VWCE MYO16 SRP54 OR13G1 SKAP2 TNFSF13B TEX101 GAS2L3 PRIMA1 ATP1B2 CMIP SLC9A9 SEMA4B AFF3 TTYH3 KCNE5 GJA10 SLC12A8 ESRRG TOP2A MLIP TMEM74 MYO5C CCDC71L IREB2 DOCK7 HGD MAPK10 VIPR2 SLC22A16 POU2F1 PCDH19 NSMCE2 DISP3 TSPAN9 HAPLN1 FBXL14 ADCYAP1R1 CEP43 PBX1 KIFAP3 PTGFRN TTC22 NOVA1 FHOD3 MRLN TMEM222 OSTN POU5F2 MLPH FSHB AUTS2 DZIP1 CCDC190 AP5M1 MAD2L1 LAPTM4A CD34 ODAD2 VCAN B3GAT2 PRF1 ZNF148 LRRC1 PAX7 TWIST2 MSI2 CCR7 MUC20 TUBA3E NDUFV2 TFIP11 VAV2 KHDRBS3 LMBR1L VGLL4 TAF1B SAP18 REDIC1 SHCBP1L BCAN EPHA8 PGAP1 ATP7B ANKS1B NR3C2 PALLD LHX5 KCNK2 SUSD1 HSPH1 PLA2G2C DGKB MTHFD1L CNTLN HCRTR2 ATG10 MDN1 WIPI1 IQCJ SMAD5 GPD2 ANKRD55 SLC6A1 BARHL1 QKI GPC6 FGF12 SPP2 PELI2 DIO1 AXIN2 ZMAT3 FSTL1 POLE4 MTTP ATP1B4 DBX1 STAB2 MAP3K4 ARHGEF16 HDAC11 TRPC4 KIF21B FLRT3 RASEF NFATC1 DPP10 LRP8 ING3 DPYSL2 PLCH1 NTNG1 SH3RF1 ATG4A REXO2 SYT1 PAX6 ACVR2A PRKG1 IPMK ENHO WDR17 LPP PABIR1 DAPK1 EIF2S3 CTSO MAMLD1 NDUFAF6 AMPH CYS1 GLIS3 AGO1 OGFRL1 ASAP1 SEMA5B ENTPD1 ZNF543 PROK2 TUT7 C5orf47 CDC25B LIF RIT2 PBX3 PCDH9 BOLA3 ACOT7 JMY CMKLR2 IL17RD NOL4 ST3GAL2 RORA SRGAP1 P2RY14 TMEM150C PGBD5 GSE1 VRK1 RNF130 RIC3 HEXB INTS9 PLA2G2A PIK3R3 BMAL1 KICS2 PRR23E ABCC4 LTBP1 PLEKHG4B UPP2 FOXD1 PRDM16 CLNK SLC13A1 PLSCR4 OLIG3 GBP3 SLC6A7 ELMOD2 ZDHHC14 PSTPIP1 HACE1 IFT70A DNMT3A LPAR1 C10orf105 DHX35 EPAS1 ARHGEF26 ARB2A PHACTR1 ZBTB14 WDR72 FAM204A RAPGEF4 PRELID2 GIMAP4 MROH9 ARK2C TKTL1 ALDH1L1 MLC1 PTPRO FGFR4 SYN3 MFAP3 EBF2 SNTN CELF2 ZFHX3 SFXN1 ST8SIA3 SLC39A10 PRDM2 IL7 PLPP3 NELL1 ATP2B2 MMP7 CTSL EEFSEC GPR12 TNS3 ASGR2 PLXNC1 SERPINI2 PTPRC NALF1 SNCAIP MAP1LC3C CNTNAP4 ZNF157 MAST2 AGMO HNRNPA3 IL33 ZFR KCTD1 CCDC150 SOWAHC AKAP11 MID1 CDC14C TMEM217 FOXP1 SPACA1 ROS1 CDH4 WASF3 GXYLT1 TEKT5 RPE65 SULF1 MICAL2 LRRC74A DPP4 TLE3 NUP93 CNTN5 OR52E2 OTOL1 KIAA0825 SLC1A3 SLCO1C1 MRPS30 UGP2 ZBTB18 ZNF177 DAAM1 NXT2 SEZ6L CTXND1 PTPRT RUFY1 ZNF112 SOX2 FTCDNL1 FBLN1 HSF2 OXNAD1 DIO2 LGALS3BP LMO4 INO80C TMEM186 HCLS1 PXDN ORC4 FAM3C CACNA1S TMEM163 SALL1 GPR88 PAMR1 FAT3 BASP1 ECRG4 MINAR1 VCL SCN10A C2CD5 RFX4 NUFIP1 NHSL1 XAF1 TMBIM4 ZNF860 DCHS2 SLC2A8 PITPNC1 MECOM LINGO1 ARPP21 CAMKV LAMA1 AASDH EPHA3 RAD23B SARDH ZNF732 MAST4 PPP1CB TMEM182 CWH43 CLCN4 ARHGEF19 GPR143 FOXB1 LHFPL6 ATF7IP GRIA3 EYA2 ZIC2 TNPO3 CFAP77 WNT8B REG3A RALYL ACOX2 PNMA8A TRIM32 CHD6 RS1 GARIN4 ELAC2 RBMS1 CRMP1 RPS6KA3 IGFBP2 CRTC1 RRAGC ZNF706 MED9 ZNF92 TOPAZ1 INTU MEP1B PPARGC1A DENND1A LRRN3 TSNARE1 SLC24A4 KLF6 ARHGAP42 CEP112 FAM53B KIF26B DIPK1B PRDM13 LHFPL1 STK24 IQUB WIF1 CD200R1L ADAM23 MAP2 GHITM ADTRP VGLL3 FAM167A SH3GLB1 CSMD1 GRAMD1B HIVEP3 PKHD1 S1PR1 NAIF1 SOX11 SORBS2 COL9A2 KRT5 ASXL2 PIK3C3 SPATA31D1 IGFBP3 YAF2 EFNB1 ANP32D SLC30A10 LRP1B GRAMD4 MFNG RIC1 SPECC1 NDST3 FGGY RPS6KC1 SCARB1 CEP128 MGST2 MRPL35 SPIRE1 TLR5 GSG1L IRX1 HRH1 B3GLCT VCX3B NTRK2 SORCS1 PCGF2 KNDC1 LRRC40 DUSP10 CDC42EP4 NADK2 ZNF438 KBTBD12 ANKRD7 TCEAL9 SLIT1 FAM50B KREMEN1 SATB1 DNAH1 SIPA1L3 RNF185 NMNAT2 BOD1L2 SLC17A8 COX4I1 FOXP2 SOX1 CCND2 PARVA GPR139 ERLIN2 RIN2 PDE4B BOC MN1 INHBB CNOT1 DGKH BEGAIN LRRN1 INO80D LBP ZP3 CYP26C1 ZBTB10 NRDC MTPAP LMAN2L OTOF MSANTD1 THSD7A NDUFAF8 PLSCR5 DNAH5 GRIK3 SAT1 PRLHR TBR1 ILDR2 FAM124B C18orf63 CDIP1 TNS1 YTHDF3 CCDC88C ARHGEF10L PDE3A SAP130 PRAG1 REEP1 DDX1 THADA SYT2 CTTNBP2 TPBG CNTN3 PLEK TRIM49D1 SMARCA2 SERBP1 EPS8 PDE1C PRMT8 DDX31 DR1 TMEM18 NR2C2AP THNSL2 ZFPM2 PLXNA1 GPR37L1 UFL1 FYB2 CDHR3 CAMK2G ALDH1A1 FGFR1 DPYSL4 LHX1 SNTG1 SHANK3 HIVEP1 CAMK1D F3 RBM43 ITSN2 TAL2 TCF7L1 CTNNA2 KCNK16 SNTB1 SHROOM3 PLA2G12A IKBKB SLC30A8 ENAH SV2C CPA2 RPRM ZNF354C ADAMTS3 IER5 PRPS1L1 FCGR3B SLITRK1 CARHSP1 ZDHHC17 NUP210 NANOS2 PLEKHA5 NXN NOS1AP GPC4 PDZK1IP1 ARHGAP29 TRAM2 MYO3B ASXL3 ARHGAP28 DOCK11 DTNA DCTD PABPC4L ISM1 PDZRN3 TET2 RAB11FIP2 KCTD12 OFD1 GDPD2 ARHGAP36 PITPNB OXSM NEIL3 ATXN2 HSD17B6 ATP2C1 SSUH2 AHCYL2 SMIM10 KLHL13 RNF148 ZNRF3 TWIST1 LRIG3 BMPR1A TRIM49B H1-3 HLCS CMC1 HMGN5 NTS ASNS NRG1 DYNC2I1 RPAP3 SHISA4 ZNF621 ACP3 AGAP1 DLG5 ATG7 GALC NRP2 CDC50B RGS3 CEMIP2 REPS1 GALNT17 ACTL7B PARP1 ATAD2B SCYL3 COX6A1 TNR SFRP1 LPAR4 MIS18BP1 GPR39 SYK STOM CSF3R LMAN1 LMO3 RNF43 DPYSL3 ATP6V0A4 POLL ADRA1D CCNY OLFML2A PDE11A HES5 SUDS3 SPRY1 DCC FAM13C RIMS1 NOPCHAP1 SPARCL1 SLC35D3 PODN SEC14L1 GFRA2 PWP1 RIMKLB GFM1 LYRM2 DGKK TNNI3K PRMT2IP TENT5B MAPK8 DCP2 DRC11 ZMYND12 CTBP2 MCTP1 GRB10 GALNT5 IL32 ARID3B XRCC2 SLC6A11 TLR4 UVSSA CCDC141 RCN2 TTLL9 SP3 CSDC2 BCKDHB BEND3 MTMR10 GRK3 DOK5 CDKN3 HES1 NEK10 BMP2 PTN FBXO33 DOCK4 TMEM216 TRAF1 CDH8 TAX1BP1 MTERF2 UNC93A PARVB WNT7A EPC2 CDK5R1 MAN1C1 LIX1 THAP5 BCAT1 CADM1 SMOC1 NCALD C12orf42 ARHGEF3 RGS7 SEMA6D CCDC27 GAP43 GLI3 MPC1 SRBD1 NALCN PXDNL NID1 ALX4 PLOD2 GBE1 FGD1 PIK3R1 PHLDB2 CTSC OPTC SEM1 JAK2 HHIPL1 CCN6 FAM170A ZNRF4 HECA RAI2 LINGO2 PLK1 KIAA1614 RPS24 CRIPTO3 PYGO1 GFOD1 ARL5A CSGALNACT1 NOS1 GPC5 IQSEC1 LARS2 EVL FAM107A ODF1 TOP1 PTH2R CYP4F2 CEP120 HSPA9 MBD3L2 PARP11 PGAM5 NKAIN2 NPTXR PGRMC2 ZC3HAV1L IMPG1 MARVELD3 ESX1 RPA4 SOS1 FAM180A CSNK2A3 TIAM2 ZNF717 TOX TMEM209 CDCA7 VANGL2 MYO7A SPON1 TBL2 DHX9 ONECUT1 GALNT3 SLC2A14 KCNMB2 PAK3 PRR20E CSNK1E ASCL1 ZBTB20 FBN1 BTBD16 P2RX3 MEOX1 PRR7 PRELID3A DICER1 GSK3B TMEM132B FDPS LNPK PLAGL1 PICALM PELO ROBO1 ARL4A C16orf78 NPL SCMH1 ARMS2 LY75-CD302 ADAMTSL3 NPY SYNC SLC28A3 CHRM5 GRIA4 FAM120A MYO18B ID4 FGF1 FGD3 KYNU ZDHHC23 NPSR1 PCTP NEBL LDLRAD4 KLHL42 LYPD6B COMMD1 KCNT2 TRAK1 TUSC1 C16orf86 ATP5MC3 IFI27 DIRAS3 NAV2 SSR1 LAX1 TMEM247 PPP1R17 GPR151 TMEM243 KANK1 SHROOM2 KCNH3 TNFRSF11B TXK SLC5A9 TMOD3 CNTNAP5 FBL SLC43A1 SLF1 FLRT2 B3GALNT1 AGPAT4 CLDN10 CADPS GJA8 ARHGAP20 ADGRB3 RASGEF1B COBL XPO1 EED SMYD2 CAP2 RHOBTB2 ASCC2 KSR2 C1orf87 NEDD1 RYR3 STK32C RASSF10 EEF2K SOX6 GRPR FHIT FNDC3B LCLAT1 CAMK2D ZNF184 PRXL2A DAOA LITAF MAB21L2 ERCC6L RUMY3 ANKRD45 C14orf180 TCF12 TLR3 FEZF2 PLA2G3 ARSL MFAP4 NAALADL2 LGALS8 PLAC1 TMPRSS7 CDH2 CASQ1 ASPHD2 EIF2B2 KCTD16 ZDHHC15 VPS13C ABTB1 CTNNA1 BLVRA EDN1 FBLN2 PLCB4 ERI1 WWC1 GALNT2 TRIT1 DSEL PIK3C2G DDAH1 TUNAR SUCO GRIFIN BRINP3 PIK3C2A WNK2 BMP7 KCNH7 NRAP ARHGAP24 HSPA8 STC1 ZNF326 NDUFA12 E2F1 ALK BSDC1 RFPL4B RSPH1 CHSY3 ARSB LRRC70 C9orf72 NTM G6PC2 TRIM36 HMGB1 WDR1 CYP2J2 KCND3 GLCCI1 CHRM2 ZEB1 KCNN2 SIRAL1 DPY19L1 STOX2 FMO2 STARD8 ADGRV1 KCNN3 SYN1 PACRG ARSD RAP1GAP PIK3CB CROCC CAPZB SLC25A43 FAM47C TRPS1 TMTC2 LMNTD1 MSI1 SVIP PDE10A ASCC3 METAP2 EPCIP C9orf152 LEKR1 SEMA3D SLC35F3 NELL2 SLC25A52 FNDC9 CHP2 BAIAP3 ARFGAP2 CACNB2 NEO1 DCN KLHL25 FAM110C LYPD6 RPS27A PHTF1 ERC1 FGF3 OLFM4 RDH12 SPTSSA NT5DC3 STIM2 GCC1 RNGTT RASD2 RHBG PLEKHO1 CHST9 NALF2 MPRIP NEURL1B MOB1B WNT7B TBL1X MYOZ3 TMEM178A BANK1 CCNH DHDDS NARS2 CDC42EP3 SLC15A2 FBN2 RBMX TFEC ERBB4 LYG2 RFTN2 B3GNT9 HAPSTR1 SPHKAP CDCA7L SLC38A11 ZP2 MTSS2 TMEM108 PTCHD1 EHF PHF14 TECTB OPCML PLXNB2 MMD RPL38 RANBP3L UBE2U AMOT GMPR CXCR4 BBOX1 PKN2 XPR1 SLC25A30 TXNDC8 SRC ZNF770 RETREG1 PALMD CDCP1 RHBDD1 MDFIC ARRDC3 FMO3 KCNS2 PKDCC EFHB PCDH15 GAS1 CAMK2B KCTD6 HABP2 UBE2T ST6GALNAC5 FEM1C SNX7 P2RY1 TRIO CXCL12 DHRSX GNA13 ITGA1 KBTBD8 CPQ BCL2 NRXN2 DYNC2H1 H3C11 RNF152 STEAP4 CLVS2 PTGR3 IHO1 TNFRSF14 SLC2A3 TRPC5OS CCDC167 CASZ1 SLC13A5 RELN ADAMTS20 LAMA5 SORL1 MCM6 GCA ABI3BP E2F7 KDM2B MB21D2 ANK2 VMA21 KRT85 WDR41 HOXC13 PNMA1 BCL10 CT83 FIGN PID1 UVRAG SLC10A2 SHISAL1 TLE4 SNX10 ZC3H12C KLHL3 SPATS2L PNPT1 CADM2 DDI1 MXI1 CDKN2B VAC14 UTP11 SNRK C1orf21 CCNG2 TLK1 RAB14 CRTAM MGAM CDH10 CCDC146 CNKSR3 THAP3 TOB1 ZFP36L1 DHRS3 FAM181A UBIAD1 B9D1 GABRA5 CDO1 PAGE4 SKI SPSB4 MTCL1 TFDP3 RAI14 BTBD17 WIPF3 TCHP FGD4 ZBTB7C MED12L LRCH1 IMPA2 ANK3 TMEM263 PPP1R2C ATXN7L1 KCNB1 RPF1 ACP6 CRYGS NKAIN3 EDNRA SH2D1A SPMIP6 GPAM LHPP TXNL1 UBAC2 RERE CSTF2T HEG1 RNF217 BSX PCDH8 LRIG1 TMEM117 PRLR CDH11 SNTA1 HACD4 CCDC198 NRN1 ACSS3 NUDCD1 AHDC1 ZMAT4 SYT4 CD101 KLF5 C12orf71 FOXO3 PTPRE CCDC91 USP3 PTCH1 NOTCH1 OPHN1 MAP3K13 ARL4D SLC14A2 ADAMTS7 ELAVL4 LAMA4 ARID1B NHS SLC8A1 TMEM47 PDGFC ADRA1A RAB12 TMEM174 KALRN RWDD3 TOX3 PNP MTM1 IRAK1BP1 PTPRG USP13 SUCLG1 CCDC80 LAMC3 NUBPL BHLHE23 SYNPO2 NMUR2 SP2 STARD13 FGFR3 MAP3K8 FBXL4 ALOX5AP HDAC9 C6orf118 RAG2 NRXN1 PTK7 PRMT3 PAX8 POLD3 GRIK2 LMX1B KCNG1 URB2 DNAH9 PACSIN2 CARM1 SHANK2 EMILIN3 TBC1D1 USP6 COL4A6 SLC6A8 ACOXL ABR CLSTN1 SMOC2 TMEM260 CHST10 POLG PIK3CG STUM MMP16 RAB3C FAP PDZD2 NRSN1 CD180 FBXL3 DAZL RTP4 SLC35B4 JPH1 MTRES1 HIPK3 FOXO6 ETV1 NUDT11 DDX53 PDZD4 COLEC10 RNF182 CELF1 GYG2 ATOH1 COX18 TJP2 TFRC CBFA2T2 THRAP3 YJU2B CLIP4 ATP6V1G3 NXPH1 HESX1 STK38L GJA1 DLGAP1 PARD3B ALDH1L2 SLC41A2 CEP83 NPBWR1 PCDHB1
